Paper: PMC7753992
Source: Rummagene, which extracts columns of genes from supplementary tables. Genes are given as human symbols even where the study used another organism, and not in the table's order.

Column: JCMM-24-14293-s008.xlsx-Sheet1-geneID
Caption: 11 mRNAs as the potential target genes with the strongest interaction with miR‐299‐3p (Table **S3**)  Table S3  Click here for additional data file
Genes (113): ABCE1, ACACA, ADA2, ADD1, AIDA, ANGEL2, ANKRD49, AP1G1, ARL6IP5, ARNT2, C19orf12, C1RL, CCBE1, CCNT2, CD164, CD47, CFAP97, CHST2, CLSTN1, CORO2B, DHX33, DNAJA2, DPP8, EDN1, EIF2S3, EPG5, FAM220A, FBXL12, FRMD6, GATAD2B, GFPT2, GGA2, GNPNAT1, GSE1, HSPB8, IKBIP, IL18BP, ITGA6, ITGAV, KDM5A, KNDC1, KPNA3, LUC7L3, LYRM7, MAGT1, MAPK8IP3, MARCHF7, MCMBP, MDFIC, MGAT4B, MMP2, MTRR, NDST2, NMD3, NOTCH2NLA, OAS3, OPN3, OSBPL8, PAIP2B, PALB2, PAPPA, PAX9, PAXIP1, PDE3A, PGAM1, PITPNB, PLEKHB2, PMP22, POGK, PPHLN1, PPP3R1, PRPS1, PTP4A1, RAB5A, RAB6A, REEP2, RITA1, RNF146, SECISBP2L, SLC16A7, SLC35F1, SLC38A12, SLC46A3, SNAP29, SOX5, SP4, STX12, SUMO3, TBCK, TCF4, TGIF1, TLCD4, TMED2, TMEM154, TMEM50A, TNPO1, TOP1, TPM4, TRIB2, TSHZ1, UBE2H, UBTD2, UHRF2, USP37, UST, VAV3, ZBTB10, ZFHX3, ZNF207, ZNF561, ZNF664, ZNFX1, ZNRF2

Column: JCMM-24-14293-s008.xlsx-Sheet1-geneName
Caption: 11 mRNAs as the potential target genes with the strongest interaction with miR‐299‐3p (Table **S3**)  Table S3  Click here for additional data file
Genes (111): ABCE1, ACACA, ADA2, ADD1, AIDA, ANGEL2, ANKRD49, AP1G1, ARL6IP5, ARNT2, C19orf12, C1RL, CCBE1, CCNT2, CD164, CD47, CFAP97, CHST2, CLSTN1, CORO2B, DHX33, DNAJA2, DPP8, EDN1, EIF2S3, EPG5, FAM220A, FBXL12, FRMD6, GATAD2B, GFPT2, GGA2, GNPNAT1, GSE1, HSPB8, IKBIP, IL18BP, ITGA6, ITGAV, KDM5A, KNDC1, KPNA3, LUC7L3, LYRM7, MAGT1, MAPK8IP3, MCMBP, MDFIC, MGAT4B, MMP2, MTRR, NDST2, NMD3, OAS3, OPN3, OSBPL8, PAIP2B, PALB2, PAPPA, PAX9, PAXIP1, PDE3A, PGAM1, PITPNB, PLEKHB2, PMP22, POGK, PPHLN1, PPP3R1, PRPS1, PTP4A1, RAB5A, RAB6A, REEP2, RITA1, RNF146, SECISBP2L, SLC16A7, SLC35F1, SLC38A12, SLC46A3, SNAP29, SOX5, SP4, STX12, SUMO3, TBCK, TCF4, TGIF1, TLCD4, TMED2, TMEM154, TMEM50A, TNPO1, TOP1, TPM4, TRIB2, TSHZ1, UBE2H, UBTD2, UHRF2, USP37, UST, VAV3, ZBTB10, ZFHX3, ZNF207, ZNF561, ZNF664, ZNFX1, ZNRF2
